Paper: PMC3796443
Source: Rummagene, which extracts columns of genes from supplementary tables. Genes are given as human symbols even where the study used another organism, and not in the table's order.

Column: pone.0071874.pdf-1-FGB
Genes (10): ANXA1 ANXA4 APOA1 APOE CAPG ESD GAPDH SELENBP1 TPM4 YWHAE
